Paper: PMC11187347 (part 3 of 5)
Gene lists read by software from the paper's tables and supplementary files (Rummagene). Names were converted to human gene symbols, whatever the organism studied; row order is not kept.

Column: Table_1.XLSX-Supplementary_Table_6-Supplementary_Table_6_SMR_analysis_and_HEIDI_test_results_of_2001_UKB-PPP_proteins_with_AMD; Table_1.XLSX-Supplementary_Table_7-Supplementary_Table_7_SMR_analysis_and_HEIDI_test_results_of_2001_UKB-PPP_proteins_with_Dry-AMD; Table_1.XLSX-Supplementary_Table_8-Supplementary_Table_8_SMR_analysis_and_HEIDI_test_results_of_2001_UKB-PPP_proteins_with_Wet-AMD
Genes (1982): RWDD1, CLIC5, GALNT10, MINK1, IGFBP7, FDX1, TNFSF13, AHSP, THBS4, ATP5IF1, OSMR, ADA, ACAA1, C1QTNF1, MAPK9, CA3, BCAT1, JAM2, PTPRN2, SMPD1, DEFA1B, HAVCR1, CCN5, TGFA, ACY3, CD164, GSTA1, TLR1, AMIGO2, CEACAM8, COL15A1, HIP1, COCH, PILRB, ASRGL1, CFHR4, TPPP3, FABP3, SPAG1, ERBB4, SERPINE1, TFPI2, STX4, IGFBP6, FCAMR, GPRC5C, SPESP1, GFRA3, EPHB6, ACP1, LPA, LAIR2, CPA4, GSTT2B, GHRL, ANXA2, FKBP4, CRISP2, CRHBP, DARS1, LGALS4, FUOM, CRYGD, IFNAR1, CRACR2A, EREG, INPP1, C3, CDH23, PECAM1, MTHFSD, ACOX1, CXCL16, CLEC4G, LHPP, IL5RA, ANXA3, EDAR, PSMG4, RNF149, NMNAT1, CSF2, LTBP2, DKK1, IL16, KLK6, EBI3, PCBP2, IRAK4, SOD3, PDIA3, ATXN3, CTHRC1, MRC1, MTIF3, GFER, CDCP1, GPHA2, C1QTNF9, APP, CALCOCO1, CEACAM19, DPP6, NUCB2, RAD23B, IGFBP2, MSLN, CSTB, GPR158, ADAM12, DDT, EGF, SFTPD, SELE, AREG, CPA1, SERPINB6, SOD1, PAMR1, ECI2, TMSB10, SERPINA11, SUSD2, PAM, IGHMBP2, CDH2, CA4, SCGB3A1, SPRED2, CDHR5, TSPAN1, ART5, SCGB1A1, FAP, CCL27, VTI1A, MMP9, CYB5R2, C1orf116, PHLDB1, PLAUR, DNMBP, GIMAP8, LILRA5, IL33R, SCPEP1, PHACTR2, STAB2, TAFA5, ART3, LGALS9, ITGB5, APOA1, CASP9, RALB, APOA2, CD84, STC1, TNFSF12, NPL, CD58, LACTB2, TP53, AZU1, YES1, EFNA1, ANGPTL3, SAMD9L, PTPRF, CXCL17, CLEC3B, TIMP2, LY75, CTSV, EPHX2, TST, ERBB3, PBXIP1, ALDH1A1, REG4, IL1RAP, CTBS, PADI4, AMBP, CLIP2, SPOCK1, TBC1D17, PDZK1, CNTNAP2, LRRC38, SERPINA4, PZP, DCTPP1, ANGPTL1, PDCD1, RGMA, CDHR2, PCDH7, ITGB2, FGF21, FAM3C, PDGFRA, PNLIPRP1, ADAMTS16, ASPSCR1, PPP2R5A, RILP, FGL1, SKAP1, ERP44, KIR2DS4, CFB, EZR, DTNB, SERPINB5, GIP, THPO, PALM, A1BG, SNAP25, SERPINB9, TGOLN2, NPDC1, CCL11, POMC, AHNAK, IL17F, ISM1, USP28, MYBPC2, CNTNAP4, OTOA, OXCT1, LIF, BST1, HBEGF, MTHFD2, FLT4, CD6, TMED8, PCBD1, PRTN3, FSHB, MATN2, KIR2DL3, ARHGEF10, GBP4, TNFRSF8, PARK7, NUMB, MDGA1, GSTA3, PSAPL1, CD86, FUT8, LRRC37A2, ENPEP, GFRAL, IL36R, EFCAB14, CXCL1, FGA, ESM1, WARS1, GSR, RBP2, MNDA, PFKFB2, NHLRC3, SNX18, VAV3, ALPP, MMP3, ICAM5, CRTAC1, TNFSF8, ADAM22, CSPG4, PTPRB, CHMP6, ENPP6, DLL1, TDRKH, OMD, MEP1A, KLK7, RNASE10, SORT1, AKAP12, SDK2, TXNDC15, PPP1R14A, VSNL1, UXS1, CXCL13, PPME1, LCN15, TBCC, CRIP2, CD300C, CCL13, SHBG, GLRX, RABEPK, CBLN4, CD38, TXNDC5, LY96, SPARC, NPTXR, VAMP8, SUSD1, CRIM1, AOC3, CNTN5, RASSF2, CRADD, CEACAM20, PLA2G2A, CCER2, KAZALD1, RLN2, SIGLEC1, ACRBP, VAT1, FAM171B, THY1, ENO3, FLT3LG, CLEC11A, MANSC4, FCRL5, IGFBPL1, DBNL, TXNDC9, ENPP7, ADIPOQ, TINAGL1, CA5A, ANXA4, COL5A1, TEF, MGMT, DNM1, CXCL11, MEPE, ADGRE2, BACH1, SLC39A14, UBE2L6, DRAXIN, RSPO1, GPA33, AIF1L, SEPTIN8, SESTD1, ARSB, NCS1, MET, PXDNL, CCDC50, NPTX1, MIA, MCFD2, PSTPIP2, ZPR1, MUC16, COMP, LYPD3, FCAR, APOC1, CD244, SWAP70, COMT, NPPC, CASP3, PLTP, HNMT, PDCD6, PCDH12, BNIP3L, YAP1, SOST, EFNA4, TARBP2, NME3, DYNLT1, FLT3, C1orf56, HGFAC, REN, MCAM, ING1, CHIT1, IL19, APOE, CEP20, C1QA, CLMP, VSTM1, FN1, HDGF, CXCL12, CEBPB, CAT, DKK4, LGALS8, PRTG, RNASE4, PTN, HBZ, RAB11FIP3, CCL8, CSF1R, TNR, SPINT1, TRDMT1, CX3CL1, CACNB3, TNFSF10, TFF1, MMP7, BTN3A2, ERC2, IL31RA, DAPP1, HPSE, GP6, B3GNT7, TRIM58, KYAT1, LECT2, SERPINF1, BTC, AMPD3, ITPR1, ALDH5A1, FARSA, ABL1, APOL1, REG3G, ADAMTS8, CD164L2, SSC5D, CLEC1B, CCL15, PROK1, CEP43, MMP8, EHBP1, SERPINA9, HSPB1, FHIT, MMP10, HMOX2, RABEP1, TFRC, FCRL6, PLXDC2, PTPRZ1, TNFRSF10A, FOLR2, RALY, PDGFA, APEX1, COL9A1, BLMH, QPCT, HSD17B14, NUB1, SCGN, ITIH4, SIGLEC6, PDCD1LG2, LEFTY2, PPCDC, CTSH, CHL1, TG, PGF, OMP, RNASE1, AGRP, MZB1, NUDT2, IL36G, PLA2G4A, GOT1, CD46, TNFRSF10B, IL17D, APOH, MYDGF, SCARF1, LYAR, PMS1, SH2B3, DAPK2, OXT, RAB44, SFTPA1, CTSC, CD300A, PACS2, PTGR1, SETMAR, IL18BP, TF, OGFR, LCAT, NIT2, CCL26, MMP1, MAP2, DNAJA4, GIT1, DGCR6, RILPL2, FGFR4, PSG1, VWF, HYAL1, VPS4B, CD63, SF3B4, FES, PCDH1, KLK11, KLK1, CCN2, CXCL8, SUMF1, PCDH17, HIP1R, NOTCH2, PDZD2, PYDC1, TFF2, DPT, MIF, SERPINA5, SSNA1, SLAMF7, SERPINA12, ENO1, B4GALT1, TXN, ITGAV, HS1BP3, SEZ6L2, CCL18, PIK3AP1, VSIG2, NTRK2, BPIFB1, IL7, PTPRC, ARB2A, LSP1, GAS6, KLRK1, SEL1L, CR1, CHGA, CCL22, ANKMY2, TEX101, GLRX5, FAM3B, AMY2A, CDON, ANGPTL4, CA9, LAMP1, NAA80, COL6A3, EIF5, PTPRR, PGD, YOD1, FCN2, KLKB1, DCXR, PODXL2, C8B, LTA, PRDX2, FKBP7, PRSS2, ERBB2, ODAM, GGH, AKR7L, NUDT5, CNTN4, AMN, MINDY1, GAL, IGF2R, CLEC4M, EDF1, STX16, CTSS, CKMT1B, AFM, OPLAH, NAGK, BOC, ENDOU, EBAG9, SERPINF2, TPSAB1, CPVL, HMCN2, AFAP1, SFRP4, CST5, LONP1, GRIK2, PRDX3, KRT19, CD74, PI16, MTUS1, ACY1, MTR, FOLH1, MMP13, MOG, NCR1, SERPINA6, NCAN, AFP, INPP5D, OSCAR, LMNB2, PIGR, S100A3, PGLYRP4, CLEC14A, BDNF, TREML2, CEACAM5, SORBS1, CCDC80, TGFB1, C2, ACAN, NAAA, FAS, HGF, WFDC1, REEP4, TMPRSS5, PCSK9, ICOSLG, CEACAM1, NAGA, LRPAP1, RGMB, CTF1, SMARCA2, FGF5, ZP3, PF4, CES1, USP8, CA12, STK4, IGF1R, ADAMTSL4, FKBP1B, FAM3D, ST13, RECK, FABP1, ADAMTS13, ENPP2, CD200R1, CD274, ATXN2L, FCER1A, CST7, SPINK5, ASPN, CBS, SEMA3F, LRTM2, IL6R, IL34, CD2AP, FUCA1, CRELD1, DCC, MXRA8, SNX2, CDNF, AKR1C4, RNASEH2A, STXBP1, DNAJB6, XCL1, COL28A1, KHK, CD72, TYMP, SEC31A, CA14, C1QTNF6, INHBB, FGFBP1, EPHA4, HADH, TRAF2, OSM, MMP12, PIK3IP1, BAIAP2, SNX9, SFRP1, CCL19, S100P, ST3GAL1, SDHB, VMO1, COL3A1, PRSS27, CELSR2, LTA4H, FCER2, KIRREL2, CASP10, GIPC2, SERPINA1, PTPRK, PKLR, COL24A1, PTK7, RBPMS2, DCBLD2, APBB1IP, MICALL2, SIGLEC8, GLT8D2, THSD1, PTH1R, TYRO3, RHOC, CCN4, CFHR2, NRCAM, ACP5, CNTN1, MERTK, NRTN, ALDH3A1, NFU1, SULT1A1, AGT, DDI2, HMOX1, VASH1, F3, MTSS1, CD200, HMBS, XRCC4, CASP7, LYVE1, CAPS, TNFAIP2, SULT2A1, MSMB, BTD, ACRV1, MILR1, ITGAL, MAMDC2, GGT5, S100A4, SLA2, PROCR, TNFRSF12A, GDNF, CSF3, SMOC2, ECM1, VEGFA, DDAH1, LY9, PAEP, NPY, SPINK1, INSL4, CASP8, SCRG1, ECHS1, TIMM10, SDCCAG8, EXTL1, MUC13, TNFRSF9, SIRPA, MYOM3, CCL5, CFHR5, F2, PVALB, BID, SFTPA2, OPTC, DNAJC6, NAP1L4, AAMDC, CRH, C1R, SLIT2, PLB1, GNLY, UPB1, ITGA2, NOTCH3, ITPA, C2CD2L, TIGIT, TNN, TMEM25, KLK15, TEK, DTD1, NAGPA, ATRN, FCGR2A, F11R, CD48, SERPINC1, VCPKMT, EPPK1, CTRL, CXCL14, P4HB, KLRD1, IL10RA, CD40, TPR, TPK1, GLB1, DLK1, FKBP5, MELTF, F2R, IL17RA, CD55, EDN1, SUOX, NPTX2, CD22, LIFR, SMOC1, DPP4, ADD1, IGSF9, ISLR2, WFIKKN1, FXN, PTS, MYOC, FABP9, FBP1, KEL, PLA2G10, NEXN, PLCB2, KLRF1, CLEC12A, SUGP1, ADH1B, DBN1, DNPEP, ITGA6, GMPR2, VEGFB, TIMP3, IGSF8, CALCOCO2, CCL25, ARHGAP25, PRRT3, PRG2, NAMPT, RELT, CSF2RB, HRG, CCL21, GALNT5, TLR3, DRC8, AXL, GUCA2A, EDDM3B, NIT1, ITIH5, SERPINI2, HDGFL2, SNCA, NT5C, PEBP1, CRISP3, DSG3, CNDP1, PSAP, MPHOSPH8, ERN1, LIPF, C19orf12, TGFBI, GOLM2, EPGN, APPL2, OBP2B, CCL20, CXCL9, MFAP4, PSCA, SLITRK6, PENK, NID2, RPL14, BPIFA2, COL18A1, C1QL2, S100A11, CHCHD6, ITGB7, CTSZ, TNFRSF6B, SV2A, GRHPR, DMP1, CAMKK1, METAP1D, CPQ, TWF2, CD226, HSDL2, AMY2B, BANK1, TK1, WASF3, BMP10, SEZ6, CHAD, CDH5, SORD, AGER, ANXA11, ITGB6, SLC39A5, CEP170, RTBDN, MASP1, SIRT2, NID1, PLAT, ITGBL1, CCDC134, GP1BB, ADAMTS4, INSR, GOLGA3, SERPINE2, RRM2B, CD109, CILP, CEP85, DCN, TMEM132A, TPSD1, FKBPL, NTRK3, RBP7, EPHB4, PTGDS, LAT2, DPP7, TACC3, ARL2BP, TNFRSF11A, PRG3, NFKBIE, MBL2, PADI2, LHB, RNASET2, THTPA, PVR, PCDHB15, IL32, DECR1, KIT, NXPH3, FSTL3, FOLR1, OCLN, CCL16, FGF23, PODXL, BRSK2, CXADR, AP3B1, ABO, PTPRS, CD80, PCOLCE, CDSN, TNFAIP8, LEPR, CTSL, SH3BP1, LAG3, DUSP13B, LRIG3, PECR, CLEC1A, VSIG10, MSR1, CEMIP2, CALB1, NOS2, SCRN1, LAMB1, PROC, CTSB, HS6ST1, GZMH, GPIHBP1, AP1G2, PNLIPRP2, APOBR, ADGRB3, CPE, NHERF1, ANPEP, CD59, BTN1A1, BOLA1, BLVRB, CWC15, CR2, SLITRK1, ANGPTL7, LACRT, EFEMP1, IL1R2, TNFSF11, TTR, LPCAT2, IFNGR2, PAG1, TCN1, LTBR, ROR1, NPHS1, PRELP, PON3, CKAP4, CA1, CES2, SLAMF1, VGF, CHMP1A, APCS, RRM2, PALM2AKAP2, ROBO2, MAN2B2, BTN2A1, CNTN2, ADGRE5, PMVK, TDP1, NFE2, MGLL, ACOT13, KLK14, SORCS2, FETUB, TGM2, RAB6A, GLO1, BCL2L15, VSIR, FAM13A, CNP, RBP5, F11, EGFLAM, SNAP29, CCL7, PARD3, MAD1L1, ABCA2, GFAP, ITGA5, HYOU1, TSC22D1, DOC2B, SNX15, DNAJB14, SRP14, NPC2, OSTN, WASHC3, ENTR1, NELL1, CHGB, LAT, S100A13, DAG1, IFNLR1, HPGDS, TNFRSF21, ICAM3, RIDA, BMP6, BCL2, CEACAM6, CC2D1A, ULBP2, IL17C, TP53I3, KRT5, HEBP1, PRDX1, PRSS8, DBI, PGLYRP1, GRK5, VASN, SHPK, SLC4A1, MST1, GNPDA1, TCN2, KLK3, WFIKKN2, C5, RNASE6, LAMP3, SDC4, FTCD, ST6GAL1, MPI, GCLM, CD34, PLAU, IL36A, MITD1, GC, FNTA, SEPTIN9, NCAM2, PEAR1, GART, TRIM40, TALDO1, HAVCR2, NMI, EVI5, CD33, RBM17, HDDC2, TIPE2, NUDT16, EGFL7, BPIFB2, SPON1, CLEC7A, ENTPD6, GALNT3, COQ7, HLA-DRA, CHLSN, ICAM2, HSBP1, CA11, ENAH, ZFYVE19, CCL3, LRG1, MAN1A2, EIF2AK3, IDO1, PRKG1, PRDX6, ADH4, CD4, C4BPB, LYSMD3, SIRPB1, SERPIND1, CD248, CDH3, ROBO4, MRI1, OGA, CCL28, OMG, CPB1, SNED1, MAPK13, IL12RB1, VCAM1, COMMD1, CNPY4, MME, S100A14, FLRT2, PRSS53, PINLYP, GRPEL1, SCLY, CPA2, SIGLEC9, CFD, ENTPD5, AHNAK2, GPC5, PNMA1, GM2A, ATXN10, C1QTNF5, GASK1A, MECR, KRT18, GHR, LPL, TPP1, RTN4IP1, HEXIM1, SIGLEC10, ARHGEF5, JAM3, GNAS, FNDC1, CTRB1, F10, ELOA, DPEP2, SLAMF6, UROD, LUZP2, ORM1, UBAC1, NFKB1, MARCO, NSFL1C, REG3A, LRRFIP1, CXCL10, SEMA7A, MCEMP1, SAT2, CXCL5, PIBF1, APOD, IL15RA, RNF43, ARSA, PLEKHO1, FGFBP2, CD160, SELL, LILRB1, FST, TREM2, PLXDC1, CPM, PRSS22, LRCH4, SPINK4, TNFSF13B, C6orf58, IL7R, BIN2, CDH15, RNASE3, CDHR1, PHYKPL, DPP10, OGN, ENG, PXN, IL1RN, LILRB5, KIFBP, IGFBP1, UNG, CLSTN3, WWP2, PON1, ESYT2, SLC27A4, SEZ6L, STX8, SPTLC1, CD36, CBLIF, SLC16A1, FCGR2B, IL10RB, C9, LGALS3, MYOM2, EPHA2, CPB2, CNTN3, FADD, VWC2L, PRKD2, CCN3, GDF15, LILRB4, CD1C, NEO1, IGFBP3, GGT1, TJAP1, CA2, CPTP, INSL5, CEACAM21, SCN4B, OLR1, TSPAN8, HLA-A, FOXO1, TRIM21, GORASP2, GP1BA, LAMA4, MDH1, DCTD, IMPA1, NELL2, THBS2, CPXM2, CRYM, CACYBP, TSPAN15, IL6ST, TRIM5, SELPLG, DBH, FCN1, RBP1, LRP11, IFNG, PRDX5, NPPB, AGXT, FURIN, CD5L, DNPH1, PON2, HBQ1, NECTIN4, TIMP4, CALB2, CD27, LMNB1, GFRA1, CHRDL2, DSG2, FGF2, KLK13, GALNT2, RARRES2, PLA2G15, PEPD, CTRC, SCGB3A2, GNPDA2, ARFIP1, SHH, F13B, MSRA, GBP1, KLK8, RBKS, TFF3, MICA, ZBTB16, KLRB1, FABP4, CGB8, KYNU, VAMP5, IL18R1, SPON2, IL2RA, F7, CD8A, CD302, IL22, ARG2, SMPD3, FABP2, ZBTB17, SPINT2, NINJ1, DKKL1, NFASC, ACADM, WIF1, SBSN, SPRY2, EPHA1, IGSF3, GAS2, CPPED1, SEMA6C, DSCAM, IL1R1, CASP1, FCRL1, ACP6, VSIG10L, PCDH9, PSMD9, CD28, SCAMP3, TNFRSF10C, PLSCR3, AMBN, SERPINH1, SHMT1, JPT2, FAM20A, GZMA, TREH, DKK3, MMUT, MFGE8, ADAM8, FBN2, FBLN2, DDR1, TACSTD2, DPEP1, TIMD4, LILRB2, VSTM2L, HPCAL1, WASF1, CCL2, CDH6, NCF2, GPR15LG, TMPRSS15, TBCA, SMAD3, ENTPD2, ALCAM, KIR3DL1, SIAE, CLUL1, ROBO1, PDGFC, CD101, IFIT3, GGCT, LZTFL1, ADAM23, F12, FCRL2, MAPKAPK2, ANXA5, GSTM4, EGFR, FOLR3, PDIA5, PRCP, STAT2, REG1A, UMOD, ATP6V1G2, GRAP2, NOS3, FGR, RABGAP1L, AKT3, DNAJC21, APOM, IQGAP2, LAP3, TNFRSF19, IL12B, CALCA, TNFRSF13B, ACYP1, GGACT, SERPINI1, DSG4, PMM2, CXCL6, NOMO1, HSPB6, BCAM, KIF1C, PPIE, OLFM4, EHD3, SUMF2, CD5, MB, ANGPTL2, NHERF2, ATRAID, NOS1, CRELD2, ESAM, SPINK2, LDLR, MUC2, ERMAP, CELA3A, SPINK8, TSPYL1, SCG2, BLNK, UROS, LILRA2, BMPER, SPRR3, FUT5, TNFRSF4, MAVS, LGALS7, GPR37, CHCHD10, ITGA11, DDC, CES3, ADGRG1, GPNMB, PAPPA, ADAMTSL2, ASAH1, FABP6, CAPG, FSTL1, CARHSP1, DEFB104A, VNN1, CENPF, KLK4, IL10, DUSP29, B4GAT1, DTYMK, CA6, TNFSF14, MAP2K1, LRRN1, PSME2, DNER, KITLG, BAMBI, PPM1F, TLR4, LTB, CD209, PDIA4, CREG1, ADA2, DOK2, DXO, LGALS1, DDHD2, PDGFRB, AKR1B1, CPOX, GBP2, MPO, RETN, ENO2, PSME1, ABHD14B, FXYD5, PPL, PTX3, PM20D1, CDC27, HLA-E, GCNT1, LYZL2, DNAJB1, CSF1, LBP, TOR1AIP1, CRIPTO, CTSD, LRRC25, PLXNA4, IL4R, PAXX, PTPRH, CD276, COL4A1, NCR3LG1, APOF, MEGF11, CLEC5A, EDIL3, TANK, AHSG, SUSD4, TNFRSF13C, CEP112, CA13, EGLN1, COL2A1, ACHE, TGFB2, MAX, LDLRAP1, CD79B, AOC1, NAPRT, LMOD1, CSF3R, CTSF, GSN, VCAN, INHBC, ASGR2, SIGLEC7, ADAMTS1, PI3, HSPA2, TRIM25, GFRA2, APOA4, PLG, FABP5, PGLYRP2, SMPDL3A, PLIN3, PKN3, UNC5D, TNFRSF1B, NCAM1, LGALS3BP, IL18, DHRS4L2, SCARA5, CD300E, ITGAM, FASLG, IGSF21, ANXA10, MESD, TNXB, TGFBR3, SERPINA3, CD70, MEP1B, PRKAB1, POSTN, TYRP1, VWC2, PPP1R14D, HS3ST3B1, DTX3, ACE, NECTIN1, FGFBP3, TNFRSF17, CCL17, HCLS1, C2orf69, CTSO, TXNRD1, PCSK7, NT5C3A, TGFBR2, GP5, CEP152, PDCD5, FIS1, MDK, CRNN, GUSB, NT5E, FCRL3, NOTCH1, PTGES2, FRZB, AMY1B, IGFBP4, ARG1, CD14, RTN4R, HSPG2, IDI2, ELN, PLPBP, CELA2A, EPS8L2, SH3GLB2, ANGPT1, CDH1, RANBP1, ANGPT2, CST6, AXIN1, PLA2G7, GMFG, PARP1, PTPRM, CALCB, SPINT3, GSTP1, AMOTL2, PRND, PRTFDC1, NADK, SSC4D, TIE1, CRYZL1, CDKN1A, CCL14, CDH17, TNC, C7, ITIH3, CCS, SAXO6, FOXJ3, SDC1, CLGN, SNCG, PRKAR2A, AGRN, CFH, IL20RB, PGA4, TCL1A, ICAM1, VTCN1, CLEC10A, LAIR1, AMIGO1, TMEM106A, GALNT7, QDPR, CHAC2, BCAN, SCP2, CEACAM16, ENSA, ERI1, TIGAR, BOLA2B, CD7, PER3, ADGRD1, STAMBP, LXN, WFDC2, RAB2B, NTF3, CFI, DPY30, CCL24, CD177, MEGF10, NRP1, YJU2, KLB, GP2, WNT9A, ENPP5, MYO9B, ARHGAP45, AGR2, BGLAP, CD207, AIF1, CD300LG, THBD, SCARF2, PPBP, CYTL1, ECE1, GRN, MATN3, PLXNB2, GPC1, ATOX1, HAGH, LTBP3, KLK12, ZBP1, SCARB2, GCHFR, MVK, CHI3L1, TCTN3, ADM, CLU, SAA4, REG1B, PAFAH2, COL1A1, MLN, BCR, PSRC1, ADAM15, TNFRSF14, ACADSB, GIPC3, LAYN, IGDCC4, DSC2, IMMT, MOCS2, CTSE, GZMB, CD83, TFPI, KDR, IL22RA1, KIR3DL2, IFNGR1, PILRA, LILRA6, SELP, ADGRE1, TAB2, TMPRSS11D, HRC, S100A16, LCN2, C1S, PRR4, PRAP1, CCN1, FCGR3B, CRYBB1, ADAMTSL5, IDUA, NECTIN2, ECHDC3, CIT, AHCY, CCL4, KLK10, FCRLB, GATD3, MANF, VWA1, CANT1, SELENOP, VNN2, PDLIM7, GPD1, CDA, TNFRSF11B, CD300LF, STX7, CRTAM, HSPA1A, SIL1, GMPR, KIAA0319, ADAM9, LCP1, ANG, SLAMF8, TOP2B, RAPGEF2, LATS1, SERPING1, RPA2, BSG, LY6D, WFDC12, VEGFC, IST1, SCG3, IPCEF1, TNF, TNFRSF1A, MSTN, COLEC12, CERT1, EIF4G3, FGFR2, EFHD1, AMFR, VIT, CETN3, BACC1, NFATC1, EIF2AK2, LRIG1, RET, THOP1, ASAH2, ASGR1, PYY, MCEE, TBC1D23, PKD1, TPMT, C1RL, CST1, CCL23, BAG3, ITIH1, RSPO3, CPXM1, SLMAP, LYPD8, AARSD1, MAMDC4, BST2, MEGF9, SERPINB1, RARRES1, NRP2, RIGI, CGA, CLSTN2, SERPINB8, SLURP1, IFI30, PBLD, CMC1, APRT, HEG1, ADAMTS15, PLA2G1B, PDE5A, TBCB, ACVRL1, ACTA2, IFNL1, SPP1, LGMN, STC2, S100A12, SUSD5, ANKRD54, SGSH, CGREF1, PROS1, CAPN3, IL17RB, GIMAP7, ICAM4, TGFBR1, CIAPIN1, GRP, SPARCL1, SHISA5, PKD2, QSOX1, BCHE, EPO, CST3, RPE, CLPS, DEFB4A, CLC, SPINK6, MAP4K5, TTF2, LPO, SEMA4D

Column: Table_1.XLSX-Supplementary_Table_6-Unnamed_2; Table_1.XLSX-Supplementary_Table_7-Unnamed_2; Table_1.XLSX-Supplementary_Table_8-Unnamed_2
Genes (1986): VSTM2L, SRP14, MSR1, MEP1B, CCL19, GIT1, CD80, SDHB, HSPB1, PRTFDC1, USP8, TFF3, TEX101, SEMA3F, PALM, PDIA4, FGA, MCEMP1, CCL24, THBD, CXCL6, LTA4H, AMIGO1, FGL1, SDC4, PPL, SCARA5, SEPTIN9, TG, HMBS, ACP5, LY6D, POSTN, TBCA, KIR2DL3, BTN2A1, SCARF2, PMS1, TBCB, TMEM132A, FCRL2, PHYKPL, SPINK4, TXNDC9, FGF23, IL18, PSMD9, CPB2, PARP1, ING1, PAPPA, ACY1, GAL, NIT1, CDH5, S100P, CPPED1, ANXA3, CD276, SMARCA2, COL4A1, CTSH, FES, KIR3DL1, LZTFL1, FURIN, NAGA, CST7, SNAP29, NRP1, EZR, AIF1L, HCLS1, TIMP4, SERPINA1, DNAJB6, PRRT3, PLAUR, FCN1, NPPC, CLIP2, FBLN2, ARHGAP25, MUC13, BST2, BPIFB2, CCL22, S100A16, DRC8, RSPO1, MCFD2, IL7, PLA2G4A, CCL18, MAPK9, KLK6, CRIP2, SORBS1, DKK1, IL18R1, SLC4A1, TMPRSS15, TF, BCR, HEBP1, IGFBP6, NIT2, SCGB3A1, HSPG2, CASP8, IL17RB, RALB, DCBLD2, CCL27, OSM, NPL, HPSE, GRPEL1, BOLA2B, ARHGEF5, PIBF1, CRELD2, TNFRSF8, EIF2AK2, RNASE1, COL1A1, CTSF, MECR, TP53I3, MSTN, CES2, ITIH3, ATP5IF1, KLRF1, TPSD1, DLL1, PCBD1, TNFRSF13C, SNAP25, GPA33, KLRK1, ADAM23, HPCAL1, DCXR, ITGA2, LIF, C19orf12, LRRC37A2, HDDC2, CCL8, EBAG9, FHIT, TMSB10, SNED1, TP53, IL31RA, MICALL2, HSPB6, RASSF2, GIPC2, OGFR, AMY1B, NID1, NFATC1, ITGB7, HBZ, FUT8, INHBB, IGF2R, CSF3R, NPC2, PSRC1, SEPTIN8, CBLIF, GPR158, LCAT, AFP, AKR7L, GRIK2, GPC5, IDI2, PTPRS, KLK3, NOS1, LRPAP1, ERC2, TNFAIP8, ART3, PIK3IP1, RAB44, SLMAP, SCG3, FIS1, HAVCR2, CHCHD10, SLC27A4, NCR3LG1, CIAPIN1, TNFSF10, FABP4, PLG, AGR2, CCL7, C1QTNF9, EXTL1, APCS, LRRC25, MMP8, PPCDC, GIMAP7, AFM, NPHS1, TIPE2, CGB8, TRIM58, RPE, CWC15, UNG, SLAMF1, PRSS27, WASHC3, CD1C, APOL1, XRCC4, NCS1, CLC, CRELD1, CALCA, ESM1, SCPEP1, GFAP, GMPR2, BTC, PLA2G2A, IL12RB1, ABO, SPINK5, MCAM, NUB1, BGLAP, OTOA, SDC1, C1QTNF5, PTPRM, YES1, LSP1, MILR1, NADK, PRDX2, VNN1, SCG2, TLR3, RTN4IP1, PRDX1, CNTN2, SEMA7A, PSMG4, C4BPB, SERPIND1, PGLYRP1, ACE, SMOC2, COL15A1, ITPR1, PDGFC, COCH, OLR1, BSG, S100A4, LILRB5, CMC1, CD302, REN, LTA, PRDX5, MET, MYBPC2, C2, DPEP1, KEL, PDGFRA, CEACAM20, PTGR1, PLXDC1, CD36, MITD1, PADI4, DSC2, TNFRSF21, NFKBIE, THY1, SULT2A1, TBC1D17, BOLA1, HLA-A, CPE, SIGLEC9, PHLDB1, FNTA, TWF2, NOTCH3, OSTN, VWC2, KLK15, NTRK3, PPP2R5A, CD164L2, CDKN1A, MPI, AP1G2, PADI2, CD300LF, CCN1, S100A14, DEFB104A, NHLRC3, ODAM, SNX2, KIF1C, CAPG, ARSA, TNXB, LGALS1, GZMA, PSTPIP2, CD7, CXCL14, PECR, ENO2, ANXA5, HRC, ALCAM, SPINT2, DBN1, CCL13, HNMT, VSNL1, TGFBR2, CHRDL2, MGMT, ACAA1, TPK1, CPM, CFD, ATP6V1G2, DEFA1B, CCL28, PTX3, RLN2, PGLYRP2, ENO1, TPR, IL10RA, SERPINC1, RHOC, COL2A1, CNTN3, NTRK2, DUSP29, TNFSF12, LILRA3, TRIM25, SPON1, CEBPB, MYOC, GRK5, CCN5, STX16, DSG2, EPHX2, METAP1D, PMM2, NFASC, NID2, DKK4, EGFLAM, BACH1, SPINK8, BCL2L15, FDX1, TIGAR, ADGRB3, TNFRSF9, IRAK4, A1BG, SEL1L, NFKB1, LYVE1, GCHFR, GP5, AMOTL2, ADAMTSL5, MFGE8, ULBP2, SERPINI1, FOXO1, MAPKAPK2, STAMBP, SAMD9L, ATXN10, CCL3, VCAN, ADAM8, SMPD3, RNASET2, CD70, ADAM15, BACC1, MTSS1, CXCL11, BANK1, FCAMR, IL36A, C1QA, GLRX, MMP10, AHNAK, CD83, CFI, MYOM3, CILP, SFTPD, IGSF9, CD300LG, CRTAM, TFF1, PNLIPRP1, TNFSF14, CDC27, WFDC12, DCTPP1, NCAM1, RAPGEF2, AXIN1, CD177, PRKD2, ZBTB16, GMFG, CST1, HDGFL2, ITGA11, SIRT2, TXNRD1, DLK1, PROS1, RANBP1, SAT2, GSTM4, GDNF, SLITRK1, SLURP1, CCDC50, LTBP3, KDR, CRYZL1, APPL2, MATN2, LRTM2, FETUB, APOA1, BTD, AXL, PTN, CDH15, MMP7, ESYT2, SBSN, IDUA, PPP1R14D, ADAMTS15, BLMH, RABGAP1L, CELSR2, PROC, CXCL8, LCN15, BTN3A2, SERPINF1, SHMT1, GFRA3, DECR1, ANKRD54, ECHS1, F12, CXCL5, SCAMP3, IL12B, ISM1, GRHPR, EPHB6, ACP1, CBLN4, INHBC, MANF, CAMKK1, DNMBP, NECTIN4, DDT, ANGPT2, DNAJB1, KLK1, AMBN, CFHR4, TGFBI, PM20D1, CCN4, TJAP1, ADAMTS8, TBCC, RGMA, PILRB, PODXL, PLIN3, SIGLEC10, ADA, PLEKHO1, HYOU1, VWF, FKBP4, NME3, KLK14, NRTN, TREH, CAT, SNX18, TFRC, PILRA, CES1, PTPRN2, ALDH5A1, COL24A1, PPP1R14A, CCL17, PFKFB2, WWP2, CEACAM19, HMOX1, PDCD6, GGCT, LAMP1, FAM3C, ENTPD2, IL6R, EDF1, DDAH1, VTCN1, GIPC3, SERPINA5, CACNB3, FUT5, MLN, ITIH5, ERI1, C2CD2L, ANKMY2, SSNA1, LAT, ZPR1, STAB2, RSPO3, RRM2, SETMAR, ENAH, SUSD2, SCP2, DNAJA4, NOMO1, EIF4G3, OPLAH, HS3ST3B1, CDA, WNT9A, CTSB, IL22, ACADSB, PROCR, ICAM2, C2orf69, HADH, PRG2, THBS2, GLB1, ANGPTL4, PRKG1, ERP44, FCAR, LRG1, QDPR, SELE, VASN, GM2A, CEACAM6, APOBR, GOT1, DGCR6, MTHFD2, RBP5, MAP2K1, LGMN, TPSAB1, TCN2, CPA2, TANK, GRAP2, IFNGR2, CHLSN, TDP1, GPD1, RAD23B, OGA, AKR1C4, LHB, CCL20, CCL4, RARRES2, MAX, LRP11, C1S, PPM1F, C1orf116, LATS1, TFPI, CNTN4, PRSS53, CCL23, BPIFA2, CAPS, CNTNAP2, NTF3, SELP, MASP1, CHGA, VMO1, VTI1A, DNM1, APOE, SIL1, NUCB2, TAB2, IGDCC4, LAIR1, MMP9, CSF1, NMNAT1, FOLR1, ANXA4, IL1RAP, TNFRSF11B, PAMR1, PEBP1, PYDC1, EFNA1, PLPBP, TCTN3, ALDH1A1, SPRY2, AOC1, FOXJ3, TNFRSF10B, COL3A1, HYAL1, SIGLEC6, EPO, IL22RA1, SLC16A1, CD300E, ADAMTSL2, CD160, PIK3AP1, FABP6, SCGB1A1, PAEP, CDH23, FBP1, NPTX2, ITIH1, EPGN, AGT, TNFRSF10C, ACP6, ASAH2, CYTL1, TALDO1, CD109, HSBP1, MXRA8, B4GAT1, FGFBP1, CDH2, IFNLR1, TSPYL1, AOC3, PTPRR, CD274, APOA2, CR1, SULT1A1, CLEC5A, FAM3B, FKBP1B, F3, CD63, IL16, INSL5, KLK10, JAM2, MAMDC4, FCGR2B, RAB11FIP3, LDLRAP1, VSIG2, IFNG, PLXNB2, ANGPT1, MCEE, PGD, PCDH12, TMED8, COL5A1, SPRR3, PTPRZ1, TNFRSF1A, CNDP1, LIFR, TPPP3, STAT2, ACTA2, LHPP, APOD, WIF1, ASGR2, TSPAN15, GALNT5, CLU, PPME1, PIGR, KIFBP, ECHDC3, CCL26, NFE2, CASP1, ATRN, SPOCK1, DCN, THPO, HMOX2, TNR, CD59, MTR, CA1, FN1, IL10RB, CALCOCO1, BNIP3L, SNCG, C1QL2, BCAM, SNX9, GSTT2B, APOH, VIT, PTK7, QPCT, ITGB2, ROBO4, EDN1, COMMD1, CR2, TEF, CACYBP, NAMPT, ITGBL1, SIGLEC5, FCRL1, CLEC7A, DSG3, MYO9B, CFHR5, DKKL1, EVI5, DPT, EGF, HAVCR1, CA5A, STC2, WFIKKN1, KIT, SUGP1, CLSTN2, FABP9, RBP2, ECE1, PDZD2, RBKS, ASAH1, HGF, NAP1L4, PRAP1, LILRB1, FARSA, NT5E, SCRG1, VSIR, HSPA1A, MDGA1, PXDNL, AFAP1, HLA-E, STX7, IGF1R, CA6, CNPY4, TGFBR3, MVK, PLCB2, FAM20A, MEGF10, NUDT16, FUCA1, LY75, PHACTR2, ENPP5, TTF2, GP6, ANGPTL1, PRSS8, MZB1, TTR, LXN, IGFBPL1, AHSP, C9, ENTPD6, CRTAC1, S100A13, ENPP6, MDK, FGR, MME, SHISA5, ADAMTSL4, SSC4D, C7, ABCA2, RIDA, NCF2, SUMF2, IL19, TRIM5, SUOX, ERMAP, SEC31A, TMEM25, BMPER, PINLYP, AMBP, NUDT2, P4HB, PLAU, B4GALT1, CCDC134, DNAJC6, PLA2G7, JAM3, GSR, LILRB2, HS6ST1, DTX3, TGM2, CKAP4, ADAMTS13, PRKAR2A, LIPF, PON3, VAMP5, GUCA2A, GNPDA2, CD34, FOLR2, CANT1, CD101, RGMB, CD300A, ADAM12, TYRO3, LAMB1, NCR1, CALCB, CPTP, CD200, F11R, FXYD5, CFH, SOD1, BCL2, NRP2, CD79B, TIMP3, CRISP2, CD72, GIP, ROBO2, TNFSF13B, RELT, CC2D1A, DTYMK, HBQ1, WASF3, GAS6, VPS4B, TNFSF13, CGA, CTSL, CTRC, ARG2, CTF1, GPR15LG, NAGK, NOS2, MESD, SLAMF7, HEG1, CRH, ICOSLG, ANGPTL2, CEP20, SERPINH1, PBLD, DPP6, ARHGEF10, MTUS1, CCL2, KLK4, VEGFA, DSCAM, DAG1, CD46, CXADR, STXBP1, PI3, LILRA6, IL5RA, LEFTY2, IFI30, TFPI2, B3GNT7, ENTPD5, PTGDS, APBB1IP, MANSC4, PDZK1, KITLG, ENTR1, GALNT10, TNFRSF17, NPPB, NMI, TXNDC5, C1QTNF1, RNF149, VCPKMT, FCRL3, PPIE, REG3G, IDO1, PDGFRB, UMOD, DNAJB14, UBAC1, AKT3, ADAMTS1, FGF21, PRDX6, S100A3, ROBO1, STC1, SERPINA3, ADH1B, GIMAP8, IL17D, NELL1, LYPD3, VWA1, TINAGL1, BLVRB, ADAMTS4, PCSK9, SAXO6, TLR1, CEP152, CLIC5, IGSF8, CST3, FCER1A, RARRES1, RILP, IMPA1, ASPSCR1, CXCL12, PDE5A, PDIA3, PDGFA, IPCEF1, CLUL1, SERPINA9, PLAT, RAB6A, COLEC12, CRYM, BST1, F11, BID, AKAP12, TGFB1, NUDT5, ECM1, APOF, NHERF1, EFEMP1, PODXL2, SKAP1, AGRP, EPHA2, PCSK7, RTBDN, CDHR5, GZMH, ATXN3, CEMIP2, CRACR2A, EGFR, ALDH3A1, TPP1, SUSD4, SPESP1, TGFBR1, HEXIM1, APOM, DOC2B, CDHR1, CHGB, CRADD, FCGR2A, CHL1, XCL1, VNN2, SLAMF6, PECAM1, GGACT, PCDHB15, LAG3, IGFBP1, MMP1, DHRS4L2, LTBR, ACRBP, CHCHD6, NCAM2, LCP1, FCGR3B, EREG, PVALB, VSTM1, NOTCH2, SIRPA, BIN2, RBM17, OMG, CRISP3, OBP2B, FSHB, CENPF, RTN4R, LGALS3, NEXN, EIF5, ANXA11, BMP6, PCDH9, PRTN3, PBXIP1, FCRL5, CLSTN3, VAT1, NAGPA, FOLR3, SOD2, CD33, AGXT, CTBS, IL1R2, SEMA4D, RET, CD5, ATRAID, GC, CD164, GPIHBP1, PKLR, F10, ZFYVE19, GBP2, TIMM10, VAMP8, CASP9, AKR1B1, CD48, IFNL1, LY96, GLRX5, DOK2, PARD3, MEGF9, SERPINI2, LTB, ADAMTS16, SSC5D, SMPDL3A, DNPH1, LDLR, CA11, TNFRSF19, FCER2, SEZ6L, CCL16, NAPRT, ADGRD1, PON2, SMOC1, DBH, TIMD4, PSME1, PROK1, PRR4, DCTD, CLEC1B, ADH4, PRELP, SH3GLB2, PRSS22, VEGFC, IL20RB, ENG, DPP7, THBS4, NELL2, SIGLEC7, SAA4, SERPINE2, ACY3, HPGDS, TXN, ASPN, GHR, CXCL10, TNFRSF10A, TNC, PDCD1LG2, CHAD, TCL1A, DYNLT1, CA4, TSPAN8, AZU1, KRT18, EDAR, COL6A3, SPAG1, CXCL17, TAFA5, LRIG1, LAIR2, UPB1, LONP1, KIR2DL2, KIR2DS4, ICAM1, CDH17, HIP1, SFRP1, TRDMT1, GMPR, CD14, SIAE, PTGES2, SHH, ST3GAL1, SPARC, YAP1, KYNU, MMP12, ACADM, COQ7, CD226, TPMT, KRT19, ANXA10, CALB1, C5, AMN, PPBP, IL2RA, AMPD3, PYY, CSF2, CD84, CTRB1, CTSE, SFTPA1, SHPK, LMOD1, CD5L, FKBP5, MRC1, KLK8, FLT3LG, CPXM1, ASGR1, CD8A, WFIKKN2, ANGPTL7, SIGLEC1, TK1, REEP4, ART5, AARSD1, COMT, RWDD1, COL28A1, EPHA1, AGRN, PRND, KLRB1, CHIT1, TNFSF8, SUMF1, SMAD3, CLPS, FXN, SERPINB8, UROS, EBI3, CLEC14A, OMP, PVR, ENO3, DSG4, EIF2AK3, CRYBB1, PAXX, CES3, IL17F, PER3, KLRD1, NPDC1, ACRV1, COL9A1, LCN2, KLB, NINJ1, MNDA, SERPINB6, DPEP2, TDRKH, IMMT, PLA2G15, GGT5, HRG, CYB5R2, PTPRB, KLKB1, FAM13A, CRNN, ENSA, LTBP2, LMNB1, PLSCR3, CXCL13, VASH1, REG4, GFRA1, NCAN, GZMB, BLNK, GPRC5C, CA13, GORASP2, CSF3, LILRB4, EPS8L2, NT5C3A, TNFRSF1B, ITGA6, SCN4B, THSD1, PCOLCE, YOD1, PGF, TLR4, CCN3, VWC2L, WASF1, IL17RA, CPVL, FCN2, MIA, TSPAN1, ENPEP, ITGA5, MOG, DNPEP, GHRL, ELOA, MICA, ADA2, RNASE3, CD207, ITGAV, IL10, CHMP1A, ABL1, CLMP, GFRA2, DRAXIN, AMIGO2, FGFBP3, CBS, HDGF, ERBB3, CD28, ENPP2, DDR1, TXNDC15, CST6, IFIT3, PEPD, TRAF2, LUZP2, PGLYRP4, THTPA, IQGAP2, TREML2, CAPN3, IL18BP, PEAR1, KLK11, ECI2, KIRREL2, PGA4, ANGPTL3, PLXNA4, RNASE4, PNLIPRP2, CDNF, ERN1, IGFBP7, MEPE, DARS1, CGREF1, CD74, CASP10, BPIFB1, SPP1, CRIM1, CA2, EGLN1, ADIPOQ, ADD1, MGLL, CEP85, CTSC, FST, SLC39A14, C3, IL1R1, SERPINB9, GATD3, FOLH1, SMPD1, NEO1, GGH, CLEC1A, TMPRSS5, AMY2B, AGER, IL15RA, APRT, RILPL2, LYZL2, C6orf58, SPTLC1, PTPRC, KIAA0319, TOR1AIP1, KRT5, FGF2, CTRL, TNFRSF14, LRCH4, SCLY, GRN, GLT8D2, LAT2, ARFIP1, UNC5D, RECK, IL34, FKBPL, AHNAK2, CXCL16, COMP, CHAC2, MYOM2, IGHMBP2, SERPINA6, MARCO, HSPA2, ELN, ANXA2, GALNT2, DAPP1, CD200R1, SERPINF2, MAP2, SNCA, GPR37, SFTPA2, SLC39A5, ABHD14B, BMP10, ANPEP, ZBP1, CFHR2, MAMDC2, LACTB2, ACOT13, BAMBI, CPOX, THOP1, GP2, AP3B1, PAFAH2, PCBP2, AREG, TNN, MAVS, GASK1A, HAGH, GBP1, KHK, FABP3, CCL21, LEPR, CCL11, NOTCH1, CCL15, MTHFSD, BRSK2, SERPINA4, ATXN2L, PDCD5, GNLY, DCC, ACOX1, RNASE6, CEP170, SV2A, BCAT1, LAMP3, F2R, SLITRK6, GSTP1, FGFR4, TNFRSF13B, FRZB, VGF, STK4, PDCD1, KLK7, SWAP70, SPINK6, SORCS2, SELPLG, TNFRSF6B, CTSO, SEZ6L2, GGT1, NOS3, CD22, DPP4, SCGN, DNAJC21, CNTN1, PSAP, TGFB2, LPO, PXN, CCN2, CASP3, MEGF11, SOD3, KLK12, PRKAB1, TRIM40, MBL2, LAMA4, CCL14, HSDL2, CNTN5, KYAT1, CDON, CEP43, TARBP2, LMNB2, REG3A, TBC1D23, GSTA1, IL1RN, SERPINA11, ICAM3, BCAN, IST1, CD6, EFCAB14, RPA2, ACHE, FGFR2, SPON2, MSLN, DDHD2, PZP, PLA2G1B, MERTK, CA14, RALY, GALNT7, AHCY, RNF43, C8B, STX8, LRIG3, ICAM5, TRIM21, PTH1R, MB, ITPA, LACRT, CFB, CLEC4G, SEMA6C, TGFA, CLEC4M, CSF1R, DTD1, ST6GAL1, CTSD, HIP1R, MAN1A2, ADM, KAZALD1, TACSTD2, CD27, PMVK, GP1BA, POMC, MOCS2, GAS2, SIRPB1, LGALS4, HGFAC, CARHSP1, IGFBP4, COL18A1, C1R, NPY, FAM3D, NAAA, APOC1, TIGIT, ITIH4, INPP5D, MMP13, ARHGAP45, CD2AP, DNER, CXCL1, ADGRG1, CLGN, LGALS9, CD248, UBE2L6, GNAS, FADD, NBL1, CIT, RAB2B, TIE1, ATOX1, TNFRSF4, CELA3A, S100A11, MELTF, CETN3, MPO, DMP1, ICAM4, INSL4, NPTX1, F2, FABP1, SUSD5, PAG1, AMFR, SDK2, HSD17B14, CPQ, OXT, GRP, FCRLB, CDHR2, IGFBP3, CDH1, HBEGF, ARG1, GPHA2, IL36G, CDSN, BOC, CD300C, EHBP1, FABP5, IL17C, SLAMF8, SGSH, TNFSF11, RPL14, CRIPTO, GOLM2, TYMP, ARL2BP, TMEM106A, RABEP1, SCRN1, EDDM3B, ZBTB17, CCL25, IL7R, TSC22D1, FABP2, TST, C1orf56, HLA-DRA, RRM2B, SUSD1, SERPINE1, TNFRSF12A, RETN, INPP1, CD244, JPT2, STX4, WARS1, SPARCL1, FUOM, GALNT3, ASRGL1, CEP112, SELENOP, ADGRE5, LPL, SLIT2, APOA4, RABEPK, REG1A, SPINK2, GSN, PNMA1, CDH6, PCDH1, MRI1, CEACAM1, SPRED2, EPPK1, TIMP2, CLEC11A, DBNL, CD4, REG1B, PRG3, EFHD1, IL33R, PTS, CPA4, ZP3, NHERF2, AAMDC, CSPG4, FTCD, TOP2B, ENDOU, MTIF3, BAIAP2, GP1BB, FAM171B, CLEC10A, FAS, IFNGR1, GFRAL, SERPINB5, SIGLEC8, ALPP, F13B, PLXDC2, ITGB6, FSTL3, DBI, C1QTNF6, CLEC3B, VEGFB, PCDH7, LGALS3BP, CCL5, BAG3, NRCAM, GPC1, EFNA4, MPHOSPH8, PLA2G10, CPXM2, LRRN1, LRRC38, MAN2B2, UROD, TYRP1, RBP7, NT5C, TREM2, CRYGD, MMUT, OMD, PKD1, SH3BP1, PLB1, UXS1, VSIG10L, CALB2, MAPK13, CDH3, FBN2, ACYP1, ENPP7, CERT1, LPA, LILRA5, CNP, APEX1, WFDC2, DKK3, TMPRSS11D, SORT1, PACS2, DAPK2, LBP, EPHA4, SCGB3A2, SERPINA12, ITGAM, NECTIN2, CX3CL1, SH2B3, WFDC1, CLEC12A, PTPRH, TGOLN2, CSTB, LAP3, PRCP, EDIL3, NPTXR, GPNMB, SHBG, C1RL, IL32, LPCAT2, DPY30, FGFBP2, VSIG10, SLA2, ERBB4, CDCP1, PKN3, CHI3L1, CEACAM21, NSFL1C, PF4, GCNT1, CD38, OGN, INSR, S100A12, CEACAM8, PAM, ROR1, IL4R, FSTL1, MUC16, TEK, LYPD8, GNPDA1, CA12, EGFL7, DDC, ISLR2, IL36R, CSF2RB, GCLM, FCRL6, CTSV, PCDH17, DTNB, BCHE, LILRA2, ADGRE1, MYDGF, SF3B4, CTSZ, PDIA5, ITGB5, SPINK1, QSOX1, NXPH3, SOST, GSTA3, GOLGA3, LY9, MINDY1, OPTC, MUC2, NUMB, GLO1, TACC3, AHSG, DXO, SPINT3, MATN3, CD86, CEACAM5, CREG1, TNFAIP2, ACVRL1, LAYN, NECTIN1, KIR3DL2, ITGAL, FLT3, CRHBP, CD40, CELA2A, SPINT1, RNASEH2A, SNX15, OCLN, CD55, DDI2, ADGRE2, PSG1, PKD2, RNASE10, USP28, FGF5, MAD1L1, RBP1, FASLG, FAP, SCARF1, CHMP6, TNF, VCAM1, SESTD1, LECT2, PLTP, PALM2AKAP2, SORD, ADAM9, MINK1, LYAR, CST5, ST13, PSAPL1, MDH1, CTHRC1, CTSS, LRRFIP1, TCN1, PSME2, LGALS7, EHD3, MAP4K5, ADAM22, CXCL9, NFU1, AIF1, ARB2A, ACAN, TFF2, PRDX3, MIF, PENK, LYSMD3, PSCA, DEFB4A, CCER2, SERPINB1, IFNAR1, LGALS8, PON1, AMY2A, SEZ6, KLK13, PRTG, CALCOCO2, SDCCAG8, CEACAM16, MMP3, FLT4, MST1, CD209, GFER, PI16, HMCN2, GUSB, F7, SCARB2, PTPRK, CPA1, MSRA, CCS, EPHB4, MEP1A, BTN1A1, OSCAR, GART, PTPRF, BDNF, GDF15, ERBB2, ORM1, HS1BP3, MFAP4, OXCT1, OLFM4, ANG, TNFRSF11A, CA3, PARK7, CASP7, DPP10, ARSB, CCDC80, CPB1, IGSF21, ESAM, NAA80, SFRP4, CA9, CKMT1B, IGSF3, IL6ST, CNTNAP4, PRSS2, RBPMS2, CD58, FKBP7, SERPING1, FNDC1, SELL, GBP4, APP, VAV3, RIGI, IGFBP2, OSMR, MSMB, PDLIM7, YJU2, FLRT2
